Source: Rummagene, which extracts columns of genes from supplementary tables. Genes are given as human symbols even where the study used another organism, and not in the table's order.

Genes (33): ABHD16B, ADAMTS8, ANKRD44, APOA5, APOE, CDKN1A, CDKN2A, CDKN2B, CELSR2, CHRNA3, CRISPLD2, CTAGE1, DAB2IP, ERG, FERMT1, GDF7, IL6R, LDAH, LDLR, LIPA, LPA, LRP1, MEPE, MMP9, PCIF1, PCSK9, PSRC1, RBBP8, SMYD2, SORT1, TRIB1, ZNF335, ZPR1
Column: OMCL2022-8776566.nxml--Gene
Caption: in AAA association analyses. A total of 35 genes were included in the analysis (**Table 1**)  Candidate genes highly associated with AAA in association analyses from relevant literature review retrieved from PubMedPCSK9LPACHRNA3ABHD16BGDF7MEPECDKN1ATRIB1LIPAZPR1APOA5ADAMTS8CRISPLD2CTAGE1APOELDLRLRP1RBBP8ANKRD44CELSR2PSRC1SORT1IL6RCDKN2B-DAB2IPSMYD2LINC00540ZNF335PCIF1MMP9ERGFERMT1LDAHCDKN2ACDKN2B

Paper: PMC9586150
